Source: Rummagene, which extracts columns of genes from supplementary tables. Genes are given as human symbols even where the study used another organism, and not in the table's order.

Genes (20): TGFB1 FN1 MMP2 CDH1 PIK3CA NME1 CTNNB1 VEGFA PTK2 AKT1 NFKB1 MMP9 AFP MAPK1 MET HGF BSG HIF1A CD44 SPP1
Column: oncotarget-08-13909.nxml--Gene
Caption: degree of nodes (the number of proteins interacting with it) was demonstrated in Table **3**  The top 20 nodes in HCC metastasis-related PPI networkUBCEGFRMDM2TP53APPHSP90AA1EP300SUMO1GRB2SRCCTNNB1FN1YWHAZESR1HSP90AB1HDAC1AKT1ARMAPK1CUL7MYC†

Genes (20): HDAC1 EGFR UBC HSP90AB1 AKT1 TP53 SUMO1 FN1 HSP90AA1 GRB2 CTNNB1 ESR1 AR EP300 CUL7 MDM2 MAPK1 YWHAZ APP SRC
Column: oncotarget-08-13909.nxml--Node

Paper: PMC5355149
